Paper: PMC7235986
Gene lists read by software from the paper's tables and supplementary files (Rummagene). Names were converted to human gene symbols, whatever the organism studied; row order is not kept.

Column: biology-09-00080.nxml--Member
Caption: the rather diverse observations in patients, initial preclinical experimental animal experiments showed promising results (**Table 3**)  Experimental animal models that target MMPsMMP1MMP2/9?MMP2MMP3MMP7MMP9MMP14
Genes (17): MMP1 MMP10 MMP11 MMP12 MMP13 MMP14 MMP15 MMP19 MMP2 MMP20 MMP21 MMP26 MMP28 MMP3 MMP7 MMP8 MMP9
